Paper: PMC13536663
Source: Rummagene, which extracts columns of genes from supplementary tables. Genes are given as human symbols even where the study used another organism, and not in the table's order.

Column: v1.xml-Table_2-Protein_Name
Genes (5): FUNDC1, GBA1, LRRK2, PARK7, PINK1
